Paper: PMC8377394
Source: Rummagene, which extracts columns of genes from supplementary tables. Genes are given as human symbols even where the study used another organism, and not in the table's order.

Column: Data_Sheet_1.docx-0-Gene
Caption: 14. The primers for TYR, SOX10, CALD1, CD34, DES, and LAMA1 are listed in **Supplementary Table 1**  Click here for additional data file
Genes (7): B2M, CALD1, CD34, DES, LAMA1, SOX10, TYR

Column: fvets-08-701457.nxml--Unnamed_0
Genes (6): CALD1, CD34, DES, LAMA1, SOX10, TYR
